Paper: PMC5467784
Source: Rummagene, which extracts columns of genes from supplementary tables. Genes are given as human symbols even where the study used another organism, and not in the table's order.

Column: ijo-51-01-0128.nxml--Gene
Caption: methylated, we chose to validate the following genes: BIRC3, FOXO3, MAPK3, SMAD2 and TSC2 (**Table VI**)  Genes validated by quantitative COBRA assay and direct bisulfite sequencingBIRC3FOXO3MAPK3SMAD2TSC2
Genes (5): MAPK3 TSC2 BIRC3 SMAD2 FOXO3
